Paper: PMC3854770
Source: Rummagene, which extracts columns of genes from supplementary tables. Genes are given as human symbols even where the study used another organism, and not in the table's order.

Column: scrt229.pdf-4-Antigen
Genes (6): CD44, CD81, CD9, FUT4, ITGB1, PECAM1
